Source: Rummagene, which extracts columns of genes from supplementary tables. Genes are given as human symbols even where the study used another organism, and not in the table's order.

Genes (1219): A2M, ABL1, ABL2, ACAN, ACE2, ACP1, ACP5, ACVR1B, ACVRL1, ACY1, ADAM12, ADAM9, ADAMTS1, ADAMTS13, ADAMTS15, ADAMTS4, ADAMTS5, ADCYAP1, ADGRE2, ADGRG5, ADIPOQ, ADM, ADSL, AFM, AFP, AGER, AGR2, AGRP, AGT, AHSG, AIF1, AIMP1, AIP, AK1, AKR1A1, AKR7A2, AKT2, ALB, ALCAM, ALDOA, AMH, AMIGO2, AMN, ANG, ANGPT1, ANGPT2, ANGPT4, ANGPTL3, ANGPTL4, ANK2, ANP32B, ANXA1, ANXA2, ANXA5, ANXA6, APCS, APOA1, APOB, APOD, APOE, APOL1, APOM, APP, AREG, ARG1, ARID3A, ARPP19, ARSA, ARSB, ARTN, ASAH2, ASGR1, ATP5F1B, ATP5PO, AURKA, AURKB, AZU1, B2M, BAD, BCAM, BCAN, BCAR3, BCL2, BCL2A1, BCL2L1, BCL2L2, BCL6, BDNF, BGLAP, BGN, BID, BIRC3, BIRC5, BIRC7, BMP1, BMP10, BMP6, BMP7, BMPER, BMPR1A, BMPR2, BMX, BOC, BPI, BRF1, BSG, BST1, BTC, BTK, C1QBP, C1R, C2, C3, C5, C6, C7, C9, CA1, CA10, CA13, CA2, CA3, CA4, CA6, CA7, CA9, CADM1, CADM3, CALR, CAMK1, CAMK1D, CAMK2A, CAMK2B, CAMK2D, CAMKK1, CAPG, CASP10, CASP2, CASP3, CAST, CAT, CBX5, CCDC80, CCL1, CCL11, CCL13, CCL14, CCL15, CCL16, CCL17, CCL18, CCL19, CCL2, CCL20, CCL21, CCL22, CCL23, CCL24, CCL25, CCL26, CCL27, CCL28, CCL3, CCL3L1, CCL4L1, CCL5, CCL7, CCL8, CCN2, CCN4, CCN6, CCNB1, CD109, CD163, CD177, CD200, CD200R1, CD207, CD209, CD22, CD226, CD244, CD27, CD274, CD300C, CD33, CD36, CD38, CD4, CD40LG, CD47, CD48, CD55, CD59, CD5L, CD63, CD70, CD80, CD83, CD84, CD86, CD93, CDC37, CDC42BPB, CDH1, CDH12, CDH15, CDH2, CDH3, CDH5, CDH6, CDKN1B, CDNF, CDON, CEBPB, CFB, CFC1, CFD, CFH, CFHR5, CFI, CFL1, CFP, CHEK1, CHEK2, CHGA, CHI3L1, CHIT1, CHKB, CHL1, CHRDL1, CHST15, CHST2, CHST6, CKAP2, CKB, CKM, CLC, CLEC11A, CLEC1B, CLEC4M, CLEC7A, CLIC1, CLU, CMA1, CMPK1, CNDP1, CNDP2, CNTF, CNTFR, CNTN1, CNTN2, CNTN4, CNTN5, COL18A1, COL23A1, COL8A1, COLEC11, COLEC12, COMMD7, COTL1, CPB2, CPE, CPNE1, CRELD1, CRIPTO, CRISP3, CRK, CRLF2, CRP, CRTAM, CRYZL1, CSF1, CSF1R, CSF2, CSF3, CSF3R, CSK, CSNK2A1, CSRP3, CST1, CST2, CST3, CST4, CST5, CST6, CST7, CTF1, CTLA4, CTSA, CTSB, CTSC, CTSD, CTSE, CTSF, CTSG, CTSH, CTSS, CTSV, CTSZ, CX3CL1, CXCL1, CXCL10, CXCL11, CXCL12, CXCL13, CXCL16, CXCL5, CXCL6, CXCL8, CXCL9, CYCS, CYP3A4, DAPK2, DBNL, DCN, DCTN2, DCTPP1, DDC, DDR1, DDR2, DDX19B, DHH, DIABLO, DKK1, DKK3, DKK4, DKKL1, DLL1, DLL4, DNAJB1, DNAJC19, DPP7, DPT, DSC2, DSC3, DSCAM, DSG1, DUSP3, DYNLL1, DYNLRB1, DYRK3, ECE1, ECM1, EDA, EDA2R, EDAR, EEF1B2, EFEMP1, EFNA2, EFNA3, EFNA4, EFNA5, EFNB1, EFNB2, EFNB3, EGF, EGFR, EHMT2, EIF4A3, EIF4EBP2, EIF4G2, EIF4H, EIF5, EIF5A, ELANE, ENG, ENO1, ENO2, ENPP7, ENTPD1, ENTPD3, ENTPD5, EPB41, EPHA1, EPHA10, EPHA2, EPHA3, EPHA5, EPHB2, EPHB4, EPHB6, EPO, EPOR, EPS15L1, ERAP1, ERBB2, ERBB3, ERBB4, EREG, ERP29, ESAM, ESD, ESM1, ESR1, ETHE1, F10, F11, F2, F3, F5, F7, F9, FABP1, FABP3, FABP5, FAM107A, FAM107B, FAM3B, FAM3D, FAP, FAS, FASLG, FCAR, FCER2, FCGR1A, FCGR2A, FCGR2B, FCGR3B, FCN1, FCN2, FCN3, FCRL3, FER, FETUB, FGF1, FGF10, FGF12, FGF16, FGF17, FGF18, FGF19, FGF2, FGF20, FGF23, FGF4, FGF5, FGF6, FGF7, FGF8, FGF9, FGFR1, FGFR2, FGFR3, FGFR4, FGG, FGR, FLRT1, FLRT2, FLRT3, FLT3, FLT3LG, FLT4, FN1, FOLH1, FRZB, FST, FSTL1, FSTL3, FTCD, FUT3, FUT5, FYN, GAPDH, GAS1, GCG, GCKR, GDF11, GDF15, GDF2, GDF5, GDF9, GDI2, GDNF, GFAP, GFRA1, GFRA2, GFRA3, GH1, GHR, GHRL, GNLY, GNS, GOT1, GP1BA, GP6, GPC2, GPC3, GPC5, GPC6, GPD1, GPI, GPNMB, GPT, GRAP2, GRB2, GREM1, GRK2, GRN, GRP, GSN, GSTA3, GSTP1, GZMA, GZMB, GZMH, H1-2, H2AC25, H2AZ1, H2BC21, H3C1, HAAO, HAMP, HAPLN1, HAT1, HAVCR2, HBEGF, HCK, HDAC8, HDGFL2, HEMK2, HGF, HGFAC, HHLA2, HIBADH, HIF1A, HINT1, HIPK3, HJV, HK1, HK2, HMGB1, HMGCR, HMGN1, HMOX2, HNRNPA2B1, HNRNPAB, HNRNPK, HP, HPGD, HPX, HRG, HS6ST1, HSD17B1, HSD17B10, HSP90AB1, HSPA1A, HSPA8, HSPB1, HSPD1, HTRA2, IBSP, ICAM1, ICAM2, ICAM3, ICAM5, ICOS, ICOSLG, IDE, IDS, IDUA, IFNA10, IFNA2, IFNA7, IFNAR1, IFNB1, IFNG, IFNGR1, IFNGR2, IFNL1, IFNL2, IGF1, IGF1R, IGF2R, IGFBP1, IGFBP2, IGFBP3, IGFBP4, IGFBP5, IGFBP6, IGFBP7, IL10, IL10RA, IL10RB, IL11, IL12RB1, IL12RB2, IL13, IL13RA1, IL15RA, IL16, IL17A, IL17B, IL17D, IL17F, IL17RA, IL17RB, IL17RC, IL17RD, IL18BP, IL18R1, IL18RAP, IL19, IL1A, IL1B, IL1R1, IL1R2, IL1RAP, IL1RAPL2, IL1RN, IL2, IL20, IL20RA, IL22, IL22RA1, IL22RA2, IL23R, IL24, IL25, IL27RA, IL2RA, IL2RG, IL3, IL33R, IL34, IL36A, IL36B, IL36R, IL37, IL3RA, IL4, IL4R, IL5, IL5RA, IL6, IL6R, IL6ST, IL7, IL7R, IL9, IMPDH1, IMPDH2, ING1, INHBA, INS, INSR, IRF1, ISG15, ISLR2, ITIH4, JAG1, JAG2, JAK2, JAM2, JAM3, JAML, JUN, KAT6A, KDR, KEAP1, KIF23, KIR2DL4, KIR3DL2, KIR3DS1, KIRREL3, KIT, KLK11, KLK12, KLK13, KLK14, KLK3, KLK4, KLK5, KLK6, KLK7, KLK8, KLKB1, KLRF1, KLRK1, KNG1, KPNA2, KPNB1, KRAS, KREMEN2, KRT18, KYNU, L1CAM, LAG3, LAYN, LBP, LCK, LCMT1, LCN2, LCORL, LDHB, LDLR, LEP, LEPR, LGALS2, LGALS3, LGALS3BP, LGALS4, LGALS7, LGALS8, LGALS9, LGMN, LIFR, LILRB1, LILRB2, LIN7B, LMAN2, LMNB1, LPO, LRIG3, LRP1, LRP1B, LRP8, LRPAP1, LRRK2, LRRTM1, LRRTM3, LSAMP, LTA, LTA4H, LTBP4, LTBR, LTF, LUM, LY86, LY9, LYN, LYPD3, LYVE1, LYZ, MAP2K1, MAP2K2, MAP2K3, MAP2K4, MAPK1, MAPK11, MAPK12, MAPK13, MAPK14, MAPK3, MAPK8, MAPK9, MAPKAPK2, MAPKAPK3, MAPKAPK5, MAPT, MASP1, MATK, MATN2, MATN3, MB, MBD4, MBL2, MCL1, MDH1, MDK, MDM2, MED1, MEPE, MET, METAP1, METAP2, MFGE8, MFRP, MIA, MICA, MICB, MIF, MMEL1, MMP1, MMP10, MMP12, MMP13, MMP14, MMP16, MMP17, MMP2, MMP3, MMP7, MMP8, MMP9, MPL, MPO, MRC1, MRC2, MSLN, MSN, MSR1, MST1, MST1R, MSTN, MUC1, MYBPC1, MYC, NAAA, NACA, NAGK, NAMPT, NANOG, NAPA, NBL1, NCAM1, NCK1, NCR1, NCR2, NCR3, NEGR1, NGF, NID1, NID2, NLGN4X, NME1, NME2, NMT1, NOG, NOTCH1, NOTCH2, NOTCH3, NPPA, NPPB, NR1D1, NR3C1, NRCAM, NRG1, NRG4, NRP1, NRXN1, NRXN3, NSFL1C, NTF3, NTF4, NTN1, NTN4, NTRK1, NTRK2, NTRK3, NUDCD3, NXPH1, OAS1, OCIAD1, OLFM4, OLR1, OMD, OPCML, OSM, P4HB, PA2G4, PAFAH1B2, PAK3, PAK5, PAK6, PAPPA, PARK7, PCNA, PCSK7, PCSK9, PDCD1LG2, PDE11A, PDE1A, PDE2A, PDE3A, PDE4D, PDE5A, PDE7A, PDE9A, PDGFA, PDGFB, PDGFC, PDGFRA, PDGFRB, PDIA3, PDK1, PDPK1, PDXK, PDXP, PEBP1, PECAM1, PES1, PEX5, PF4, PFDN5, PGAM1, PGD, PGF, PGK1, PGLYRP1, PGM1, PI3, PIANP, PIAS4, PIGR, PIK3CG, PIM1, PKM, PLA2G10, PLA2G1B, PLA2G2A, PLA2G2E, PLA2G5, PLA2G7, PLAT, PLAU, PLAUR, PLCG1, PLG, PLK1, PLXNB2, PLXNC1, POMC, PON1, POR, POSTN, PPA1, PPBP, PPIA, PPIB, PPID, PPIE, PPIF, PPP3R1, PPY, PRDX1, PRDX5, PRDX6, PRKACA, PRKCA, PRKCB, PRKCD, PRKCG, PRKCI, PRKCQ, PRKCZ, PRL, PRLR, PROC, PROK1, PROS1, PRSS1, PRSS2, PRSS22, PRSS27, PRSS3, PRTN3, PSMA1, PSMA2, PSMA6, PSMD7, PSME1, PSME3, PSPN, PTEN, PTGS2, PTH, PTHLH, PTK2, PTK6, PTN, PTPN1, PTPN11, PTPN2, PTPN6, PYY, RAC1, RAC3, RAD51, RAN, RARRES2, RASA1, RB1, RBM39, RBP4, REG1A, REG4, RELT, REN, RET, RETN, RGMA, RGMB, RNASEH1, RNF43, ROBO2, ROBO3, ROR1, RPS27A, RPS3, RPS3A, RPS6KA3, RPS6KA5, RPS7, RPSA, RSPO2, RSPO3, RSPO4, RTN4R, RXFP1, S100A12, S100A4, S100A6, S100A7, S100A9, SAA1, SBDS, SCARB2, SCARF1, SCARF2, SCGB2A1, SCT, SECTM1, SELE, SELL, SELP, SEMA3A, SEMA3E, SEMA5A, SEMA6A, SEMA6B, SERPINA1, SERPINA10, SERPINA3, SERPINA4, SERPINA5, SERPINA6, SERPINA7, SERPINC1, SERPIND1, SERPINE1, SERPINE2, SERPINF1, SERPINF2, SERPING1, SET, SEZ6L2, SFN, SFRP1, SFTPD, SGTA, SH2D1A, SHBG, SHC1, SHH, SIGLEC1, SIGLEC14, SIGLEC6, SIGLEC7, SIGLEC9, SIRPA, SIRT2, SKP1, SLAMF6, SLAMF7, SLC25A18, SLITRK1, SLITRK5, SLPI, SMAD2, SMAD3, SMOC1, SMPDL3A, SNAP25, SNCA, SNRPF, SNX4, SOD1, SOD2, SOD3, SORCS2, SOST, SPARC, SPARCL1, SPHK1, SPHK2, SPINT1, SPINT2, SPOCK1, SPOCK2, SPON1, SPP1, SPTAN1, SRC, SSRP1, SST, STAB2, STAT1, STAT3, STAT6, STC1, STIP1, STK16, STK17B, STUB1, STX1A, SUMO3, SYNCRIP, TACSTD2, TAGLN2, TBK1, TBP, TEC, TEK, TF, TFF1, TFF2, TFF3, TFPI, TG, TGFB1, TGFB2, TGFB3, TGFBI, TGFBR2, TGFBR3, TGM3, THBS1, THBS2, THBS4, THPO, TIE1, TIMP1, TIMP2, TIMP3, TK1, TKT, TLR2, TLR4, TMPRSS15, TNC, TNF, TNFAIP6, TNFRSF10A, TNFRSF10B, TNFRSF10D, TNFRSF11A, TNFRSF11B, TNFRSF12A, TNFRSF13B, TNFRSF13C, TNFRSF14, TNFRSF17, TNFRSF18, TNFRSF19, TNFRSF1A, TNFRSF1B, TNFRSF21, TNFRSF4, TNFRSF6B, TNFRSF8, TNFRSF9, TNFSF11, TNFSF12, TNFSF13B, TNFSF14, TNFSF15, TNFSF18, TNFSF4, TNFSF8, TNFSF9, TNNI2, TNNI3, TNNT2, TOP1, TP53, TPI1, TPM1, TPM2, TPM4, TPO, TPSB2, TPSG1, TPT1, TSLP, TXNDC12, TYK2, TYMS, TYRO3, UBB, UBC, UBE2G2, UBE2I, UBE2L3, UBE2N, UCHL1, UFC1, UFM1, ULBP1, ULBP2, ULBP3, UNC5C, UNC5D, USP25, VAV1, VCAM1, VEGFA, VEGFC, VEGFD, VIP, VSIR, VTA1, VTN, VWF, WFIKKN1, WFIKKN2, WIF1, WNK3, WNT7A, XCL1, XPNPEP1, XRCC6, YES1, YWHAB, YWHAE, YWHAQ, YWHAZ, ZAP70, ZNRF3
Column: ACEL-19-e13132-s001.xlsx-LN00076-Unnamed_1
Caption: Table **S1**  Table S1  Click here for additional data file

Genes (16): BCAM, CD38, CHST15, CNTN1, FGR, GNS, MAPK13, MMP13, MMP3, MSTN, NPPB, PGLYRP1, SIGLEC1, SPON1, TNFSF14, TPO
Column: ACEL-19-e13132-s002.docx-1-Supplemental_Table_3_Result_of_Cox_proportional_hazard_risk_model_including_covariates_and_significant_75_proteins
Caption: a cytokine, distant member of the transforming growth factor (TGF)‐β superfamily; and thrombospondin 2 (THB**S2**)  Tables S2‐S4  Click here for additional data file

Paper: PMC7189986
